Paper: PMC8658420
Source: Rummagene, which extracts columns of genes from supplementary tables. Genes are given as human symbols even where the study used another organism, and not in the table's order.

Column: ijms-22-13149.nxml--Superfamily
Caption: and animals. These selected “drug transporters existing in the human placenta” are listed in **Table 1**  Detailed information on drug transporters in the human placenta. For each transporter, the following information is given: name (both original and HGNC), physiological substrates, drug substrates, localization in human placenta, change in expression level with gestational week, and expression in representative cell lines. Conflicting reports on the localization of transporters are indicated with an asterisk (*). Although the transporters are expressed in the human placenta, some functional data are only available from animals (indicated by **) or from human cell lines or organs other than the placenta (listed in parentheses after drug names). For OATP4A1, there is no substrate whose uptake has been clearly evaluated. However, it is generally believed to be involved in drug transport, as is the case with other OATPs. Abbreviations: NA: no data available, ND: not detected, R: RNA was detected, P: protein was detected, Sy: syncytiotrophoblast, Cy: cytotrophoblast, FE: fetal endothelium, LTC4: leukotriene C4, E217bG: 22C10–3 estradiol 17b D glucuronide, PG: prostaglandin, “+”: respective cells or tissues are positiveCyABCBABCB4MRP1ABCC2ABCC3ABCC4ABCC5ABCC6ABCC11BCRPSLCOSLCO1B1SLCO2B1SLCO3A1SLCO4A1OCT1SLC22A2SLC22A3SLC22A4SLC22A5SLC22A6SLC22A11SLC22A13ENT1SLC29A2SLC29A4MATE1SLC47A2
Genes (17): ABCB4, SLCO2B1, SLC22A4, SLC22A13, SLCO1B1, CCL21, SLC29A2, ABCC1, ABCC5, SLC22A5, SLCO4A1, ABCC3, SLC29A4, ABCC4, SLCO3A1, SLC47A2, ABCB6

Column: ijms-22-13149.nxml--Family
Genes (24): SLC22A4, SLCO1B1, ABCB4, ABCC2, ABCC3, ABCC5, ABCC6, SLC29A2, SLC22A3, SLCO2B1, SLC29A4, SLC22A13, SLC22A5, SLC22A11, SLC22A6, SLCO4A1, SLC22A2, ABCC4, ABCC11, SLC47A1, SLC47A2, SLCO3A1, ABCG2, SLC29A1
